Paper: PMC9043306
Gene lists read by software from the paper's tables and supplementary files (Rummagene). Names were converted to human gene symbols, whatever the organism studied; row order is not kept.

Column: mmc2.docx-5-Unnamed_0
Caption: Multimedia component 2
Genes (5): KRT1 KRT3 KRT4 KRT5 KRT7
